Paper: PMC6721172
Source: Rummagene, which extracts columns of genes from supplementary tables. Genes are given as human symbols even where the study used another organism, and not in the table's order.

Column: 12711_2019_490_MOESM5_ESM.xls-Full1-Symbol
Caption: phenotype joint (co)variation by using the whole expression dataset (104 individuals). This analysis yielded 3**5**  Additional file 5: Table S4. Description of the genes identified in the regularized canonical correlation analysis (rCCA)
Genes (302): AAR2, ABCG2, ABHD2, ABI3BP, ABLIM3, AGPAT3, AHCY, AHSA1, AIFM1, AKAP10, ALDH18A1, ALDH1A2, ANKRD9, APP, AQP11, ARFGAP2, ARHGAP26, ARHGAP27, ARHGAP29, ARHGDIB, ARMC6, ART3, ASAP1, ATP11A, B2M, B3GNT3, B4GALT5, BIVM, BLOC1S3, BPNT1, BTBD2, C4BPA, CA3, CCDC71L, CCT3, CCT8, CD163, CD53, CDCA7L, CDH13, CDK6, CDKN1C, CDON, CDYL, CEP95, CHLSN, CHRDL1, CLSTN1, CLUH, CNRIP1, CRAMP1, CTDSP2, CTSS, CTSV, CTTNBP2NL, CYTH3, DACT1, DCN, DDI2, DDIT4L, DDR1, DDX17, DDX54, DHRS7C, DNTTIP1, DPY19L1, DSP, DUSP23, DYRK2, DYRK3, EED, EEF1AKMT1, EFCC1, EIF2B5, EIF4EBP1, EMC1, ENPEP, ENTREP1, EPB41L3, EPDR1, ESRRG, ETFBKMT, EVI5, FABP5, FAM171A1, FASTK, FASTKD3, FBXO25, FBXO38, FERMT2, FGGY, FLI1, FN3K, FNBP4, FRMD8, FTSJ3, FZD7, GABARAPL1, GALNT16, GEMIN7, GMPR2, GNB1, GNL2, GNPDA1, GPN1, GPNMB, GPX2, GPX7, GRPEL2, GTF3C4, HBP1, HECW2, HEG1, HLA-DRA, HLF, HOXA7, HSP90AA1, HSPD1, HSPE1, IARS2, IGF2R, IK, IL6R, INTS12, ITM2C, JAGN1, JAM3, JCAD, LAMC2, LAPTM5, LARP4, LCP2, LENG9, LGMN, LPAR6, LPIN1, LRRC8C, LSM10, LSM2, LXN, LYZ, MAD2L2, MAEA, MAGED1, MAP1LC3B, MARF1, MCMBP, METTL13, MFAP5, MICU2, MID1IP1, MIGA2, MIOS, MLLT10, MRC1, MRPL37, MTG2, MTUS1, MYBPH, MYF5, MYL2, MYOD1, N4BP1, NBR1, NFATC3, NFIA, NNAT, NONO, NPC1, NSMAF, NUS1, PALM2AKAP2, PANK1, PCOLCE2, PDSS1, PEDS1, PEG10, PELI1, PGM5, PHB1, PI15, PIGC, PIK3R1, PKIG, PLBD1, PLCXD2, PLXND1, POC5, PPARGC1A, PPIF, PPM1D, PPP1R1A, PRDX4, PRKAA2, PROCR, PSME1, PTPN3, PTPRK, RAB3A, RAB9A, RADIL, RAE1, RAF1, RALB, RAMP2, RASAL2, RASSF1, RASSF2, RBL2, RGMB, RGS2, RHOT1, RIDA, RILPL1, RIPK1, RIPOR3, RNF166, RNF44, RPL8, RPP25L, RPS16, RPS19BP1, RRS1, RUBCNL, RXRG, S100PBP, S1PR1, SARAF, SAT1, SATB1, SETD2, SF3B1, SH2B3, SLC16A5, SLC25A36, SLC25A5, SLC35B1, SMIM3, SNTB1, SPPL3, SRGN, SSR2, STAT1, STIP1, STRADB, SYBU, TACC2, TAMM41, TAP1, TAPT1, TBL2, TCEA3, TECR, TEK, TENT5C, TES, TGFB1, THBS4, TIMM22, TMEM109, TMEM117, TMEM158, TMEM160, TMEM219, TMEM248, TMEM98, TMSB4X, TNFRSF21, TNPO3, TOB2, TPR, TPST1, TRAF3IP2, TRIM26, TSC22D1, TTI2, TTLL12, TXLNG, TXNDC16, TYMS, UBE2D2, UBE2E3, UBE2M, UBE2S, UBXN6, USP48, UST, VDAC2, VLDLR, VPS50, VPS8, VSIG4, WBP11, WDR37, WDR45B, WDR82, WIPF1, YBEY, ZNF276, ZNF473, ZNF784, ZNF789

Column: 12711_2019_490_MOESM4_ESM.xls-Full1-Symbol
Caption: the first principal component (PC1) combined the expression pattern of 200 genes, which explained 2**4**  Additional file 4: Table S3. Description of the genes identified in the partial least squares discriminant analysis (sPLS-DA)
Genes (163): AHCY, APOD, ARHGEF10, ATP11A, ATP6AP2, ATP8A1, BBS4, BIVM, BLTP3A, BMS1, BTAF1, BTBD8, C2CD5, CBFB, CCNL2, CCT8, CDCA7L, CDIPT, CEP295, CGA, CLK1, CRKL, CROT, CTDSP2, CYTH3, DDI2, DDIT4L, DHRS7C, DLD, DNAJC2, DPP8, DUSP11, EEF1AKMT1, EIF3F, EIF3G, EIF3K, EPDR1, EXOC1, FAM91A1, FNBP4, FOXJ2, FTSJ3, GABARAPL1, GADD45A, GEMIN2, GGNBP2, GLT8D2, GMNN, GNL2, GPX7, GRPEL2, GTF3C4, HADHB, HBP1, HEG1, HNRNPH1, HP1BP3, HSPD1, IGF2R, IK, IL6R, INTS12, ITGB1, ITGB6, KIAA0930, KIF13A, LAMC2, LSM2, LYRM2, LZTFL1, MAD2L2, MAEA, MBNL1, MFSD1, MICU2, MLLT10, MRPL57, MTUS1, MYO19, MYSM1, NBR1, NEO1, NFATC3, NFKBIZ, NSMCE2, NUB1, OXCT1, OXNAD1, PAXBP1, PCBP1, PCF11, PDE6D, PDK3, PDLIM3, PEG10, PELI1, PER3, PHF3, PRDX4, PRKAA2, PRP4K, PRRX1, PSMD12, RAB3A, RAB9A, RASSF1, RBBP6, RBL2, RBM18, RBM6, RHOT1, RILPL1, RIPOR3, RNF166, RNF4, RNF44, ROCK1, RPL8, RRAGC, RRM1, RSRP1, RXRG, SCAF11, SERPINF1, SETD2, SLC16A5, SLC41A3, SMIM3, SNAP23, SNTB1, SPARCL1, SPOPL, SSR2, STRIP2, TACC2, TBC1D15, TBK1, TCEA1, TCEA3, TIMM8A, TIMM8B, TMEM161B, TMEM219, TOPBP1, TPR, TRAPPC11, TRMT13, TTI2, TTLL12, UBE2E3, UBL3, UBXN6, ULK2, ULK3, UTP20, VEGFA, VLDLR, VPS8, WDR37, ZFP64, ZNF207, ZNF276, ZNF473

Column: 12711_2019_490_MOESM3_ESM.xls-Full1-Gene_Symbol
Caption: 892 genes had higher expression in the LFE samples (Fig. 2 and Additional file **3**)  Additional file 3: Table S2. Description of genes identified as differentially expressed between the high and low feed efficiency groups (HFE and LFE)
Genes (862): ABHD17B, ABHD2, ABHD5, ABI3BP, ABRAXAS1, ACADL, ACADM, ACBD3, ACBD5, ACO2, ACSL1, ACTR6, ADAM10, AGPAT2, AHSA1, AIMP1, AK6, AKAP17A, AKAP9, ALDH1A2, ALDH7A1, ALKBH1, AMPD3, ANGEL2, ANKRD12, ANKRD13C, ANKRD46, ANXA4, AOPEP, AP1G1, APLF, APLNR, APOBEC2, APOD, AQP4, ARAF, ARFGEF2, ARG2, ARGLU1, ARHGAP21, ARHGAP26, ARHGDIB, ARID4B, ARID5B, ARIH2, ARK2N, ARL2BP, ARL5A, ARMC1, ARPP21, ASB8, ASPN, ATAD2B, ATF1, ATM, ATP11A, ATP11C, ATP13A3, ATP1B4, ATP6AP2, ATP6V0A2, ATP8A1, ATR, ATRN, AUH, AVL9, AXL, B4GALT5, BAG6, BAZ1A, BBS4, BBS5, BCAP31, BCAS2, BCCIP, BCLAF1, BECN1, BICC1, BIVM, BKGD, BLTP3A, BMS1, BRAP, BRIX1, BTAF1, BTBD1, BTBD8, C11orf96, C12orf75, C2CD5, C5orf24, CA2, CACNA1S, CACNB1, CACYBP, CAMKK2, CAND2, CARNS1, CASD1, CASP7, CBFB, CBLL1, CCAR1, CCDC126, CCDC186, CCDC51, CCDC59, CCN1, CCNC, CCNH, CCNJ, CCNL2, CCP110, CCPG1, CCSER2, CCT8, CD2AP, CD74, CDADC1, CDC37L1, CDC42EP3, CDKN3, CEBPD, CENPC, CEP120, CEP20, CEP295, CEP85, CEP95, CETN3, CFAP36, CHCHD4, CHD1, CHMP2B, CHORDC1, CHRDL1, CIRSR, CLIP1, CLK1, CLK4, CNKSR2, COASY, COG6, COL1A1, COL5A3, COPS2, CPEB2, CRAMP1, CREBL2, CREBZF, CRLS1, CROT, CRY1, CSPP1, CTDSP1, CTDSPL2, CTH, CUL1, CUL4A, CUL5, CWC22, CWC27, CWF19L2, CXCL2, CYCS, CYLD, CYTH3, DAAM1, DBT, DCUN1D1, DDI2, DDIT3, DDIT4L, DDX17, DDX18, DDX21, DDX46, DECR1, DGKZ, DHRS7C, DHX9, DIAPH2, DIPK1A, DLD, DMAC2L, DMXL1, DNAAF10, DNAJA4, DNAJB1, DNAJB9, DNAJC10, DNAJC2, DNAJC21, DNAJC24, DNMT1, DNMT3A, DNTTIP2, DONSON, DPH5, DPP8, DSP, DTNBP1, DTWD1, DUSP11, DUSP4, DYNC1LI1, DYNC1LI2, DZIP1, EAF1, ECI2, ECM2, EDEM3, EDRF1, EFCAB7, EFEMP1, EHD2, EIF2A, EIF2S2, EIF3A, EIF3F, EIF3G, EIF4E, EIF4G3, EIF5B, ELOVL7, EMC1, EMSY, ENPEP, EPAS1, EPDR1, EPM2AIP1, ERCC5, ERGIC2, ESCO1, ESF1, ESRRG, ETNK1, EXOSC3, F3, FAM135A, FAM174A, FAM174C, FAM91A1, FASTKD1, FBN1, FBXL3, FCHO2, FKBP3, FKBP5, FMNL2, FMR1, FN3K, FNBP4, FOXJ2, FRMD3, FSD1L, FTSJ3, FUBP3, FUNDC2, FXR1, GABARAPL1, GADD45A, GADD45B, GART, GCC2, GCLM, GEMIN6, GGNBP2, GHITM, GLS, GMNN, GMPR, GMPR2, GNAI1, GNL2, GOLGA4, GOLIM4, GOPC, GORAB, GORASP1, GPATCH4, GPN3, GPRC5B, GPRC5C, GRPEL2, GSN, GTF2A1, GTF2H1, GTF3C4, H2BC5, HADHB, HARS2, HAUS1, HBP1, HEATR5A, HEG1, HELZ, HK2, HLA-DRA, HMGB1, HNRNPA2B1, HNRNPF, HNRNPH1, HNRNPH2, HNRNPH3, HNRNPM, HNRNPR, HNRNPU, HP1BP3, HR, HSD11B1, HSP90AA1, HSPA14, HSPA2, HSPA9, HSPB6, HSPB8, HSPD1, HSPH1, HTRA2, HYCC1, IBTK, IFRD1, IFT54, IGF2R, IGFBP5, IK, IKZF5, IL6R, IL6ST, INPP5F, IREB2, IRGQ, IRS1, ITCH, ITGB1, ITGB8, ITPR1, IVNS1ABP, IWS1, JMJD1C, KANSL3, KAT2B, KBTBD3, KDM5A, KDM6A, KHDC4, KIAA0232, KIAA1143, KIF13A, KIF2A, KIF5B, KIN, KLF9, KLHL2, KPNA5, KRR1, KRT10, KRTCAP2, KTN1, LAMB1, LAMC2, LAMTOR3, LAP3, LARP4, LARP7, LATS2, LENG9, LIAS, LIN54, LPIN1, LRPPRC, LRRC57, LRRFIP2, LSG1, LUC7L, LYRM2, LYSET, LYSMD3, LZTFL1, M6PR, MAD2L2, MAK16, MANEA, MAP2K6, MAP3K14, MAP3K7, MAP4K5, MAPK9, MAT2A, MATN2, MBNL1, MCMBP, MDN1, ME2, MED13, MED4, MEF2A, MEIOB, METTL18, MFGE8, MFSD1, MICU3, MIGA2, MINPP1, MIS18BP1, MLF2, MLLT10, MLLT6, MME, MNS1, MON1A, MON2, MORF4L2, MPHOSPH10, MPRIP, MRLN, MRM2, MRPL1, MRPL27, MRPS18C, MRS2, MTFR1, MTM1, MTRES1, MTRF1L, MTUS1, MTX2, MYO19, MYSM1, NAA20, NAA25, NABP1, NARS1, NBN, NBR1, NCBP3, NEDD1, NEK1, NF1, NFATC3, NFE2L1, NFE2L2, NFIC, NFKBIZ, NIFK, NIPBL, NKAPD1, NLK, NMD3, NOLC1, NOP58, NR2F1, NRBP2, NSMCE2, NSRP1, NT5C2, NUDCD1, NUMB, NUP153, ODR4, OGA, OGN, OGT, OPA1, ORAI1, ORMDL1, OSBPL11, OSER1, OSMR, OSTM1, OTUD3, OTUD6B, OXCT1, OXNAD1, PACSIN2, PAK1IP1, PANK1, PARG, PARN, PAXBP1, PBRM1, PCF11, PCMTD1, PCOLCE2, PDK3, PDK4, PDLIM3, PDPR, PDRG1, PEA15, PEG10, PEX11A, PFDN4, PGAP1, PGGT1B, PHAX, PHC3, PHF20L1, PHF3, PI15, PIBF1, PIGA, PIK3CA, PIM3, PJA2, PKIA, PLA2G7, PLAU, PLBD1, PLCXD2, PLEKHA1, PLN, PLOD2, PMP22, PMS1, PNISR, PNN, PNPT1, POLE4, POLK, POLR1C, POLR1F, PPARGC1A, PPID, PPIP5K2, PPP1R12B, PPP1R27, PPP1R3D, PPP2R3C, PPP4R2, PPP4R3B, PRDX3, PRDX4, PRNP, PROCR, PRP4K, PRPF39, PRRX1, PSMC6, PSMD12, PSME1, PTBP2, PTPN11, PTPN12, PTPN3, PTPRG, PTX3, PUM3, PUS10, PXDC1, PXK, RAB3A, RAB9A, RAD17, RAMP2, RASSF1, RASSF4, RASSF8, RB1CC1, RBBP6, RBM12B, RBM18, RBM39, RBM41, RBMS3, RC3H1, RCHY1, RCN2, RDX, RETREG1, REV3L, RFK, RFXAP, RGS2, RHOBTB1, RHOQ, RHOT1, RICTOR, RIDA, RILPL1, RIPOR3, RIT1, RLIG1, RNASE4, RNF115, RNF146, RNF4, RNF44, RNGTT, RNMT, ROCK1, ROCK2, RPF2, RPIA, RPS19BP1, RPS6KB1, RRAGC, RRAGD, RRAS2, RRM1, RRP15, RRS1, RSBN1, RSRC1, RSRC2, RSRP1, RTN2, RUFY2, RWDD3, RWDD4, RXRG, RXYLT1, SACM1L, SAFB, SAP30, SARAF, SAT1, SBNO1, SCAF11, SCP2, SEC62, SEC63, SECISBP2L, SELENBP1, SELENOW, SEMA3C, SENP6, SERINC5, SERP1, SETD2, SF3B1, SFPQ, SGMS1, SH3BGR, SH3BGRL, SH3BGRL3, SHISA2, SHOC2, SKIL, SLC16A3, SLC16A5, SLC20A1, SLC25A13, SLC25A46, SLC25A5, SLC26A2, SLC30A6, SLC35A1, SLC4A7, SLF1, SLTM, SLU7, SMARCA1, SMARCA5, SMC3, SMC5, SMC6, SMIM20, SMIM3, SMPDL3A, SNAP23, SNIP1, SNRPA1, SNTB1, SNX13, SNX16, SNX25, SNX4, SOCS4, SOD2, SOX18, SP3, SPARCL1, SPART, SPOPL, SPRYD7, SREK1, SRPK1, SRPRA, SRSF11, SRSF2, SRSF4, SRSF5, SRXN1, SS18, SSB, STAG2, STARD3NL, STK17B, STK26, STK3, STK38L, STK40, STRIP2, STX7, SUCLA2, SUCO, SUGT1, SUN2, SUOX, SUPT4H1, SYF2, SYNJ1, SYNPO2, TACC2, TADA2A, TAF13, TAF2, TAF5, TAF8, TAF9, TANK, TASOR, TAX1BP1, TBC1D15, TBC1D23, TBK1, TCAF1, TCAP, TCEA1, TCIM, TEAD4, TECR, TEFM, TENT2, TENT5C, TEX9, TFAM, TFB2M, TFPI, TGDS, TGFBR3, TGIF1, THBS4, THOC1, THUMPD1, THUMPD3, TIMM21, TIMM8A, TIPRL, TM2D1, TMA16, TMED5, TMEM140, TMEM161B, TMEM219, TMEM33, TMEM38A, TMEM41B, TMEM68, TMF1, TMTC3, TNFSF10, TOP1, TOPBP1, TOPORS, TP53INP1, TPR, TRA2A, TRAFD1, TRAPPC6B, TRIM33, TRIM37, TRIM7, TRMT11, TRMT13, TRMT6, TRMT61B, TSFM, TSNAX, TTC27, TTI2, TTLL7, TXNRD1, TYW3, U2SURP, UACA, UBE2D1, UBE2E3, UBE2H, UBE2V2, UBL3, UBR1, UBXN1, UBXN6, UCHL5, UCK2, UFL1, ULK2, ULK3, UNC50, UPF3B, UQCC4, URI1, USO1, USP1, USP16, USP25, USP30, USP7, USP8, UTP23, UTP3, VAMP7, VCAM1, VEGFA, VIT, VLDLR, VPS54, VTA1, WAPL, WBP4, WDR12, WDR37, WDR45B, WDR75, WIPI1, WNK2, WSB1, XIRP2, XPA, XPOT, YEATS4, YES1, YIF1B, YPEL5, YTHDC1, ZBTB11, ZBTB33, ZC3H15, ZCCHC2, ZCCHC8, ZDHHC14, ZDHHC2, ZDHHC20, ZDHHC9, ZEB1, ZFAND2A, ZFC3H1, ZFP36L2, ZFP64, ZFYVE16, ZMYM1, ZMYND11, ZNF146, ZNF184, ZNF207, ZNF24, ZNF251, ZNF276, ZNF326, ZNF354A, ZNF473, ZNF507, ZNF570, ZNF628, ZNF770, ZNF789, ZNHIT3, ZRANB1, ZRANB2

Column: 12711_2019_490_MOESM2_ESM.xlsx-Sheet1-Gene_Symbol
Caption: results served as the basis for the AWM approach. After the SNP selection process, 8**2**  Additional file 2: Table S1. Annotation of the 829 SNPs that were selected in the association weight matrix (AWM) procedure
Genes (653): ABCC10, ABCC2, ABCC8, ABCC9, ABHD17B, ABHD2, ABL1, ABLIM1, ABTB2, ABTB3, ACAN, ACSM3, ADAM28, ADAP2, ADCK1, ADGRG6, ADTRP, AFG2A, AGAP1, AGL, AHCYL2, ALDH18A1, ALG11, ALG14, ALG6, AMOTL2, ANKRD33, ANKRD50, ANKS6, ANPEP, AOPEP, AP1S3, APC, ARFGEF2, ARHGAP26, ARHGAP42, ARHGEF10, ARHGEF12, ARHGEF3, ARID1B, ARMH3, AS3MT, ASB18, ASIC1, ASPH, ASZ1, ATG4C, ATN1, ATP2B2, ATP6V1A, ATR, ATRNL1, ATXN2L, B4GALT1, BABAM2, BHLHE40, BICC1, BICRAL, BLNK, BLOC1S6, BLTP2, BMP5, BMPER, BRINP1, BRINP2, BRMS1, BTBD9, BTRC, C10orf71, C14orf132, C1orf21, C3orf85, C6orf118, C6orf132, C7, C9orf85, CACHD1, CACNA1A, CACNG3, CAGE1, CALU, CAMK2D, CAPN1, CAPN5, CARD14, CCDC170, CCDC38, CCDC40, CCDC62, CCDC86, CCP110, CCR1, CCR2, CCSER1, CCT8, CD101, CD6, CD9, CD96, CDCA7, CDCP2, CEMIP2, CEP78, CEP83, CERS6, CFAP210, CFAP45, CFAP61, CFAP65, CHD8, CHFR, CHRNA2, CHST12, CIZ1, CLIC4, CLIC6, CLMN, CLU, CMTR1, CNTFR, CNTNAP2, COG2, COPS3, COPS5, COX10, CPE, CPNE8, CPVL, CRLF3, CRYM, CSPP1, CTNNA3, CTNND2, CUEDC2, CUL1, CUL7, CUL9, CYTH1, CYTL1, DAB1, DAPK1, DBH, DBT, DCAF17, DCDC1, DCP2, DCUN1D3, DDR2, DDX43, DENND5A, DERA, DHRS7C, DISC1, DKK1, DLX1, DLX2, DNAJC13, DNAJC6, DNMBP, DNPEP, DOCK1, DOCK10, DOP1B, DPP6, DPYD, DRC11, DRGX, DSCAM, DTX2, DUS2, ECPAS, EEF2K, EEIG1, EFR3B, EGLN1, EIF4A3, ELOA, ELOVL3, ELP4, EML5, ENPEP, EPB41L4A, EPC2, EPHA3, EPHA5, EPHB1, EPHB2, EPS8, EPYC, ERC2, ERCC4, ESR1, ETV6, EVI5, EXOC6, F13A1, FAM124B, FAM135B, FAM184A, FAM222B, FAM89A, FANCC, FARS2, FBP1, FBXO5, FBXW4, FGD5, FGGY, FHIP2B, FIGN, FNBP1, FOXB2, FOXN3, FRMD3, FRMD4B, FUCA2, FYB1, GABBR2, GAD1, GALNT2, GARNL3, GAS2, GBF1, GDA, GDE1, GFI1B, GGACT, GLRA3, GNA12, GNA14, GNAQ, GNPAT, GNPDA1, GP2, GPAM, GPATCH2, GPR139, GPR151, GPR68, GPR88, GRHL3, GRIA4, GRID2, GRIK1, GRIK4, GRIP2, GRM4, GRM7, GRSF1, GSG1L, GTF2F2, GTF2H5, GTF3C5, GXYLT2, HDAC4, HIP1, HOXC13, HOXC4, HPSE2, HSPA12A, IFNLR1, IFT57, IGFBP7, IL23R, ILRUN, INPP5D, INSC, IQCK, IQSEC1, ITGA6, ITGAX, ITGBL1, ITPRID1, JADE1, JAK1, JAKMIP1, JAZF1, JCAD, KATNIP, KCNA5, KCNB1, KCND3, KCNIP2, KCNJ15, KCNK9, KCNQ4, KCTD16, KIAA0040, KIAA0232, KICS2, KIF5C, KIRREL1, KIZ, KLC2, KNTC1, KRT36, KSR2, LACTB, LACTBL1, LAMA3, LAPTM5, LDAF1, LDB2, LHFPL6, LHX4, LIN7A, LIN7C, LINGO1, LIPN, LONRF1, LOXL4, LPCAT3, LRP2, LRP8, LRRC20, LRRC39, LRRN1, LUZP1, LYPD6B, LYRM4, MAB21L3, MAD1L1, MAML2, MAP3K20, MATCAP1, MDFIC, MDN1, MEP1A, MET, METAP1D, METTL16, METTL8, MGAT4A, MGST2, MIER1, MKRN1, MLIP, MMADHC, MON2, MORC1, MPPED2, MRPS31, MRTFB, MS4A10, MS4A15, MSH2, MTHFD2L, MUSK, MYO1D, MYO3B, MYO7A, MYOF, NAA15, NALCN, NAV2, NDFIP1, NDUFB9, NEBL, NELL1, NEU3, NEURL1, NGEF, NHEJ1, NIBAN2, NIPAL3, NKAIN3, NMUR1, NOC3L, NOCT, NOS1, NPFFR1, NR2C2, NR3C1, NR3C2, NRN1, NTN4, NTNG1, NTRK1, NTRK2, NYAP2, OPRD1, OR51S1, OSBPL1A, OSBPL3, OTOA, OTUB1, OTUB2, OVCH2, PACRG, PAFAH1B1, PAK5, PALLD, PARN, PAX2, PAX6, PAXBP1, PCDH12, PCDH15, PCSK5, PDE10A, PDE1C, PDE3A, PDE6C, PDE9A, PDILT, PDLIM1, PGM1, PGM2L1, PHACTR1, PHF21A, PHYKPL, PID1, PIK3AP1, PIPOX, PITHD1, PLCE1, PLCL2, PLET1, PLS1, PLXDC1, PNPLA1, PNPLA6, POU2AF2, PPA1, PPFIBP2, PPIF, PPM1H, PPP1R17, PPP1R3A, PPP1R42, PPP2R5D, PPP4R2, PRDM4, PREX1, PRKAR2B, PRKCB, PRKG1, PRKN, PTGDR2, PTGES2, PTGFRN, PTK2B, PTK7, PTPRA, PTPRC, PTPRG, PTPRM, PTPRO, QKI, QNG1, QTGAL, R3HCC1L, RAB2B, RAB3B, RABEP1, RABGAP1L, RAI1, RALGAPA2, RAP1GAP2, RAPGEF4, RASEF, RASGEF1A, RASGRP2, RBM24, RBP1, RBP2, RCAN1, RCAN3, REEP5, REPS1, RERE, RERG, REXO2, REXO5, RGL1, RGR, RGS8, RHOT1, RIMS1, RIN3, RIOK1, RNF213, ROBO3, ROR1, ROR2, RORB, RPL7L1, RSPH3, RSPO3, RUFY3, RUNX1, RUNX2, RUNX3, S1PR3, SAAL1, SALL2, SAR1A, SCARA3, SCLT1, SCN2A, SCN4B, SCN7A, SCN9A, SCNN1G, SCRN1, SDK1, SENP7, SERPINA11, SERPINC1, SERPINI1, SETD7, SEZ6, SF1, SGIP1, SGK1, SGK3, SH2D4B, SH3PXD2A, SH3RF2, SHISA9, SHQ1, SIPA1, SIPA1L2, SLAMF9, SLC10A7, SLC16A14, SLC1A2, SLC1A7, SLC22A15, SLC23A2, SLC24A4, SLC25A12, SLC25A24, SLC25A25, SLC25A45, SLC28A3, SLC2A13, SLC35A3, SLC35F1, SLC38A11, SLC44A1, SLC4A8, SLC9A5, SLC9A9, SLC9C1, SLCO4C1, SLIT2, SLITRK1, SLITRK5, SLITRK6, SMARCA2, SMARCA4, SMOC2, SND1, SNX19, SNX29, SORBS1, SPATA17, SPOCK1, SRGAP1, SRRM3, SRSF4, ST3GAL1, ST7, STK33, STK39, SUFU, SULF1, SUSD1, SYT17, SYT7, SYT9, TAFA2, TANC1, TBC1D16, TBC1D32, TBC1D9, TBCD, TBPL1, TC2N, TCF7L2, TDRD1, TEFM, TENT5C, TFEC, TLK1, TM9SF3, TMC5, TMC7, TMCC3, TMEM109, TMEM132C, TMEM244, TMX4, TNN, TNR, TPMT, TRAF4, TREM2, TRERF1, TRIM35, TRIM67, TRMT6, TSPAN5, TTBK1, TTC13, TTC4, TTC8, TXNDC11, UBE2U, UBR2, UGT8, UNC5C, USH2A, USP16, USP31, USP40, UTRN, VARS2, VEGFC, VIPAS39, VPS53, VPS8, VSTM4, VTCN1, VTI1A, VWA3A, WDFY1, WDTC1, WIPI1, WNT2, WT1, XCR1, XPO5, XPOT, XPR1, XYLT1, ZBTB16, ZBTB34, ZCCHC7, ZDHHC23, ZFAND4, ZFAT, ZMIZ1, ZNF207, ZNF25, ZNF281, ZNF318, ZNF518B, ZNF536, ZNF710, ZNRF2, ZXDC

Column: 12711_2019_490_MOESM2_ESM.xlsx-TF-Symbol
Genes (69): ABL1, APBB1, ARID1B, ATN1, BPTF, BRMS1, CCDC62, CDCA7, CHD8, COPS5, CRYM, CTCF, DLX1, DLX2, DRGX, EPC2, ESR1, ETV6, FOXB2, FOXN3, FOXP1, GATB, GFI1B, GRHL3, GTF2F2, GTF2H5, GTF3C5, HDAC4, HOXC12, HOXC13, HOXC4, JAZF1, KCNIP2, LDB2, LHX4, MAML2, MDFIC, MED9, MRTFB, NR2C2, NR3C1, NR3C2, PAX2, PAX6, PDLIM1, PHF21A, PRDM12, PRDM4, RERE, RORB, RUNX1, RUNX2, RUNX3, SALL2, SETD7, SF1, SMARCA2, SMARCA4, SND1, SUFU, TBPL1, TCF7L2, TFEC, TRERF1, USP16, WT1, ZBTB16, ZNF207, ZNF281
